Paper: PMC11295705
Source: Rummagene, which extracts columns of genes from supplementary tables. Genes are given as human symbols even where the study used another organism, and not in the table's order.

Column: mmc1.pdf-0-Gene
Genes (7): TMPRSS2, ACE2, IL6, GAPDH, CXCL10, IFNB1, RPL18
